Paper: PMC7982650 (part 41 of 45)
Source: Rummagene, which extracts columns of genes from supplementary tables. Genes are given as human symbols even where the study used another organism, and not in the table's order.

Column: Data_Sheet_2.xlsx-Table_S8-Unnamed_10
Caption: (Ishigaki et al., 2020). The details of the two GWAS data are provided in **Supplementary Table 1**  Click here for additional data file
Genes (1933): A2M, A4GALT, AAMDC, AAMP, ABCA10, ABCA6, ABCA8, ABCA9, ABCC9, ABI2, ABI3BP, ABTB1, ACAN, ACAT1, ACOX2, ACSS3, ACTA1, ACTA2, ACTC1, ACTG2, ACTN1, ACTN2, ACTN4, ACYP1, ADAM33, ADAMTS1, ADAMTS10, ADAMTS12, ADAMTS13, ADAMTS15, ADAMTS2, ADAMTS4, ADAMTS5, ADAMTSL2, ADAMTSL3, ADCY1, ADCY3, ADCY5, ADCY6, ADD1, ADGRA2, ADGRB3, ADGRD1, ADGRL2, ADGRL3, ADH1B, ADH5, ADI1, ADIRF, ADRA1A, ADRA2A, ADRA2B, AEBP1, AGT, AGTR1, AHDC1, AHI1, AHNAK, AIG1, AJUBA, AK1, AKAP12, AKAP6, AKIP1, AKT1S1, ALDH1A1, ALDH1A3, ALDH1L2, ALDH2, ALDH7A1, ALDOA, ALG9, ALKBH2, AMOTL2, AMPH, ANAPC11, ANG, ANGPT1, ANGPT2, ANGPT4, ANGPTL1, ANGPTL2, ANGPTL4, ANGPTL6, ANK2, ANK3, ANKRD29, ANKRD35, ANKRD6, ANO1, ANO6, ANTXR1, ANTXR2, ANXA5, ANXA6, AOC3, AOPEP, AP2A1, AP2M1, AP3S1, APBB2, APOD, APOE, APP, ARF4, ARHGAP1, ARHGAP10, ARHGAP29, ARHGAP42, ARHGAP44, ARHGEF17, ARHGEF25, ARHGEF7, ARID5B, ARL1, ARL16, ARL2, ARL3, ARL4D, ARMC9, ARMH4, ARPC1A, ARSI, ARSJ, ART4, ARVCF, ASAH1, ASPA, ASPH, ASPN, ASTN1, ATF3, ATN1, ATOH8, ATOX1, ATP10A, ATP1A2, ATP1B2, ATP2B4, ATP5F1B, ATP5F1D, ATP5MC1, ATP5MC3, ATP5ME, ATP5MK, ATP5PD, ATP5PF, ATP5PO, ATP6V1E1, ATP6V1G2, ATPAF1, ATRAID, AVPR1A, AXIN2, AXL, B3GALNT1, B3GNT2, B3GNT9, B4GALNT1, B4GALT2, B4GAT1, BACE1, BAD, BAG2, BAG3, BAMBI, BANF1, BATF3, BBIP1, BBX, BCAM, BCAN, BCAP29, BCAR1, BCAR3, BCAS3, BCL6, BCL7C, BCS1L, BDH2, BDKRB1, BEND6, BHLHE22, BICC1, BMERB1, BMP1, BMP5, BMPR1A, BMPR1B, BNIP3L, BOC, BOD1, BOLA1, BPI, BRSK2, BSG, BST1, BST2, C11orf24, C11orf96, C12orf57, C14orf180, C16orf89, C1GALT1C1L, C1QTNF1, C1QTNF2, C1QTNF4, C1QTNF6, C1QTNF7, C1R, C1RL, C1S, C1orf122, C1orf198, C1orf21, C1orf54, C2, C2CD2, C3, C3orf70, C7, C8orf48, C8orf88, CAB39L, CABP1, CABYR, CACNA1C, CACNA1H, CACNA2D1, CACNB2, CALCOCO1, CALD1, CALHM2, CALM2, CALM3, CALU, CAMK1, CAMK2N1, CAMLG, CAMTA1, CAP2, CARHSP1, CARMIL1, CASQ2, CAV1, CAV2, CAVIN1, CAVIN3, CBLN1, CBLN4, CBR1, CBR3, CBY1, CC2D2A, CCBE1, CCDC102A, CCDC102B, CCDC107, CCDC110, CCDC124, CCDC146, CCDC184, CCDC3, CCDC68, CCDC74A, CCDC8, CCDC80, CCDC85B, CCDC92, CCL11, CCL19, CCL2, CCL21, CCL26, CCN1, CCN2, CCN4, CCN5, CCND1, CCR10, CD151, CD248, CD276, CD302, CD59, CD63, CD81, CD9, CDC42BPA, CDC42EP1, CDH11, CDH19, CDH2, CDH6, CDIPT, CDK14, CDK18, CDK4, CDKN1A, CDKN1C, CDKN2C, CDON, CDX1, CEBPD, CEND1, CENPP, CENPV, CEP126, CERCAM, CFAP300, CFAP36, CFAP69, CFB, CFDP1, CFH, CFI, CFL2, CGREF1, CH25H, CHCHD10, CHCHD2, CHD5, CHD9, CHID1, CHMP2A, CHMP4B, CHPF, CHRD, CHRDL2, CHST3, CHURC1, CIART, CIBAR1, CILK1, CILP, CILP2, CIMAP1B, CIRBP, CISD1, CKAP4, CKB, CKMT2, CLDN11, CLEC11A, CLIC4, CLIP3, CLMN, CLMP, CLSTN2, CLTB, CLTCL1, CMTM5, CMYA5, CNN1, CNN3, CNNM2, CNOT12, CNPY4, CNRIP1, CNTFR, CNTN1, CNTN4, CNTNAP1, COBLL1, COL10A1, COL12A1, COL14A1, COL16A1, COL18A1, COL1A1, COL1A2, COL25A1, COL27A1, COL3A1, COL4A1, COL4A2, COL4A3, COL4A4, COL5A1, COL5A2, COL5A3, COL6A1, COL6A2, COL6A3, COL6A6, COL8A1, COL9A1, COLEC10, COLEC11, COMMD1, COMP, COMT, COPRS, COPS6, COPZ2, CORO2B, COX14, COX17, COX4I2, COX5B, COX6A1, COX6C, COX7A1, COX7A2, COXFA4, COXFA4L2, CPA1, CPE, CPEB1, CPED1, CPQ, CPXM1, CRABP2, CREB3, CREB3L1, CRIM1, CRIP1, CRIP2, CRISPLD2, CRLF1, CRMP1, CRTAP, CRTC3, CRYAB, CSAD, CSDC2, CSF1, CSNK1E, CSPG4, CSRNP3, CSRP1, CSRP2, CST2, CST3, CTDSPL, CTHRC1, CTNNA3, CTNNAL1, CTSF, CTSK, CTSL, CTTN, CTXN1, CUEDC2, CXCL12, CXCL14, CYB5R2, CYB5R3, CYBRD1, CYC1, CYGB, CYP1B1, CYP4F12, CYP4X1, CYP7B1, CYSTM1, CYTH2, CYTH3, CZIB, DAAM1, DAAM2, DAB1, DACH1, DACT1, DACT3, DAG1, DAPK3, DBH, DBI, DCAKD, DCBLD2, DCLK1, DCN, DCTN2, DCTN3, DCTN6, DDAH2, DDIT3, DDIT4L, DDR2, DENND2A, DENND2B, DEPP1, DES, DESI2, DEXI, DGCR6, DGKB, DGKG, DIAPH3, DIP2C, DIPK1A, DIRAS3, DIXDC1, DKK3, DLC1, DLK1, DMAC1, DMPK, DNAH2, DNAJB4, DNAJC12, DNAJC27, DNM1, DOK6, DPM3, DPT, DPYSL3, DPYSL4, DRC12, DRC8, DRD1, DSEL, DST, DSTN, DTNA, DTWD1, DTX1, DTX3, DUOX2, DUOXA1, DUOXA2, DUSP14, DUSP26, DUT, DVL3, DYNC1I1, DYNC1I2, DYNC1LI2, DYNC2I1, DYNC2LI1, DYNLL1, DYNLRB1, DYNLT1, DYRK4, DZIP1, EBF1, EBF2, ECEL1, ECHDC2, ECHDC3, ECM1, ECM2, ECRG4, EDF1, EDIL3, EDNRA, EDNRB, EEA1, EEF1AKMT1, EFEMP1, EFEMP2, EFHD1, EFS, EGFLAM, EGFR, EGR1, EHD2, EHD3, EID1, EIF5A, ELAPOR2, ELN, ELOB, EMC2, EMC4, EMC7, EMILIN1, EMP2, ENAH, ENC1, ENDOD1, ENPEP, EPAS1, EPB41L1, EPB41L2, EPDR1, EPHA3, EPHB6, EPHX1, EPHX3, EPN2, EPOR, EPS8, ERH, ESAM, ESD, ESYT2, ETFB, ETV1, EVA1B, EVA1C, EVI5, EXTL2, F10, F2R, F3, FAAP20, FABP3, FABP4, FABP5, FADS1, FADS2, FADS3, FAH, FAIM, FAM110B, FAM114A1, FAM13C, FAM161A, FAM162A, FAM162B, FAM178B, FAM180A, FAM181B, FAM20C, FAM228A, FAM228B, FAM229B, FAP, FARP1, FAS, FAT1, FAXDC2, FBLIM1, FBLN1, FBLN2, FBLN5, FBLN7, FBN1, FBXL13, FBXO17, FBXO32, FBXO8, FERMT1, FERMT2, FEZ1, FGF1, FGF7, FGFR1, FHL2, FHL3, FHL5, FHOD3, FIBIN, FIGN, FILIP1, FILIP1L, FIS1, FJX1, FKBP10, FKBP14, FKBP2, FKBP4, FKBP7, FKBP8, FKBP9, FLYWCH2, FMO1, FMO2, FMO3, FMOD, FN1, FN3K, FNDC1, FOS, FOSB, FOXC2, FOXF1, FOXS1, FRG1, FRK, FRMD3, FRMD4A, FRMD6, FRZB, FST, FSTL1, FSTL3, FTH1, FXYD1, FXYD6, FZD1, FZD7, G0S2, GABARAPL2, GABRA4, GABRG1, GADD45A, GADD45B, GADD45G, GADD45GIP1, GALNT16, GALNT17, GAMT, GAP43, GAPDH, GAREM1, GAS1, GAS6, GASK1A, GATA4, GATA5, GATA6, GCSH, GDF11, GDF6, GDF7, GEM, GET1, GFPT2, GGT5, GINM1, GJA3, GJA4, GJC1, GLI1, GLI2, GLI3, GLIS2, GLT8D2, GNA11, GNAI1, GNAL, GNG12, GNG8, GOLGA2, GOLGB1, GOLIM4, GPBAR1, GPC1, GPC6, GPD1L, GPNMB, GPR153, GPR176, GPR20, GPRC5A, GPRC5C, GPX3, GPX8, GRAMD2B, GRHPR, GRID1, GRIK1, GRIN2C, GRIP2, GRK4, GRK5, GSC, GSDME, GSN, GSTA4, GSTM1, GSTM3, GSTM4, GSTM5, GSTP1, GSTT2B, GTF2H5, GTF2IRD2, GUCY1A1, GUCY1A2, GUCY1B1, GUK1, GULP1, GXYLT2, H1-0, H2AJ, HAAO, HACD1, HAND2, HAPLN2, HAS1, HAS2, HBZ, HCFC1R1, HDAC5, HDDC2, HDLBP, HEBP1, HEBP2, HECW1, HES1, HES4, HEY2, HEYL, HFM1, HGF, HHIP, HIC1, HIGD1A, HIGD1B, HILPDA, HLX, HMCN1, HMGCLL1, HMGN3, HMSD, HNMT, HOXA2, HOXA3, HOXA4, HOXB2, HOXB3, HOXB4, HRC, HSBP1, HSD11B1, HSD11B2, HSDL2, HSP90B1, HSPA12A, HSPA1A, HSPA2, HSPB1, HSPB2, HSPB6, HSPB7, HSPB8, HTR2B, HTRA1, HTRA3, HYI, HYKK, HYPK, IAH1, ID1, ID3, ID4, IER3, IER5L, IFI27L2, IFITM1, IFITM10, IFITM2, IFITM3, IFT22, IFT43, IFT57, IFT81, IGDCC4, IGF1, IGF2, IGFBP2, IGFBP3, IGFBP4, IGFBP5, IGFBP6, IGFBP7, IL11RA, IL17RC, IL17RE, IL1R1, IL34, IL6ST, IL7, ILK, IMMP2L, IMPA2, IMPDH2, INAFM1, INF2, INHBA, INMT, INPP4B, IRAG1, IRS1, ISCU, ISLR, ISYNA1, ITGA1, ITGA11, ITGA3, ITGA7, ITGA8, ITGA9, ITGAV, ITGB1, ITGB1BP1, ITGB5, ITGBL1, ITIH3, ITIH5, ITM2B, ITM2C, ITPRIPL2, ITSN1, JAG1, JAM3, JPH2, JUN, KANK1, KANK2, KAZALD1, KAZN, KCNA5, KCNAB1, KCNB1, KCND3, KCNE4, KCNJ8, KCNK17, KCNK3, KCNMB1, KCNMB4, KCNQ3, KCNS3, KCNT2, KCTD11, KDELR1, KDELR3, KGD4, KHDRBS3, KIAA0040, KIAA1755, KIF13A, KIF7, KIRREL1, KITLG, KLF9, KLHDC8B, KLHL23, KLHL29, KLHL42, KRABD1, KRT18, KRTCAP2, L3HYPDH, LAMA2, LAMA3, LAMA4, LAMB1, LAMB2, LAMC1, LAMC3, LAMP5, LAPTM4A, LARGE1, LARP6, LARP7, LASP1NB, LBH, LCA5, LCAT, LDAF1, LDB3, LENG9, LEPROT, LGALS1, LGALS3, LGALS3BP, LGALSL, LGI2, LGI4, LGR6, LHFPL6, LHX2, LHX9, LIFR, LIMA1, LIN7A, LINGO1, LMNA, LMO4, LMO7, LMOD1, LNP1, LOX, LOXL1, LOXL2, LPAR1, LPP, LRP1, LRP11, LRP3, LRPAP1, LRRC10B, LRRC17, LRRC32, LRRC4B, LRRC4C, LRRN3, LRRN4CL, LRRTM1, LSAMP, LSMEM2, LTBP1, LTBP2, LTBP3, LTBP4, LTBR, LUM, LURAP1, LURAP1L, LXN, LYNX1, LYRM4, LZTS1, LZTS2, MACROD1, MAGEF1, MAGI2, MALRD1, MALSU1, MAMDC2, MAMSTR, MAN1C1, MANBAL, MAP1A, MAP1B, MAP1LC3A, MAP2, MAP3K13, MAP3K7CL, MAP4, MAP9, MAPK10, MAPRE2, MAPRE3, MAPT, MARK1, MARVELD1, MASP1, MATCAP1, MATN2, MBNL2, MCAM, MCRIP1, MDFI, MDK, ME3, MEA1, MED22, MED29, MEDAG, MEF2C, MEGF6, MEIS1, MEIS2, MEIS3, MEOX2, MEST, MFAP2, MFAP4, MFGE8, MGARP, MGAT4C, MGLL, MGP, MGST3, MICAL2, MICALL2, MICOS10, MICOS13, MICU3, MIF, MIMS2, MIPOL1, MITF, MLF2, MMAB, MMP11, MMP14, MMP19, MMP2, MMP23B, MN1, MND1, MOB2, MOCS1, MOCS2, MOK, MORF4L1, MOXD1, MPC1, MPDZ, MPG, MPHOSPH8, MPRIP, MPZL1, MRAS, MRC2, MRFAP1, MRGPRF, MRPL2, MRPL24, MRPL27, MRPL32, MRPL33, MRPL34, MRPL40, MRPL43, MRPL55, MRPS21, MRPS26, MSC, MSI1, MSRB2, MSRB3, MT1A, MT1E, MT1M, MT1X, MT2A, MTFR1L, MTHFD2, MTLN, MTX1, MUC12, MXRA7, MXRA8, MYADM, MYC, MYG1, MYH10, MYH11, MYH9, MYL3, MYL6, MYL6B, MYL9, MYLK, MYO1B, MYO1C, MYO1D, MYOCD, MYOF, MYOM1, MYOZ1, MZT2B, NAALAD2, NAB1, NALCN, NAP1L5, NAT14, NAV3, NAXE, NBEAL1, NBL1, NCAM2, NCAPH2, NCKAP1, NCKAP5, NCS1, NDN, NDRG2, NDUFA11, NDUFA12, NDUFA13, NDUFAB1, NDUFAF2, NDUFAF3, NDUFB1, NDUFB10, NDUFB4, NDUFB6, NDUFB7, NDUFB8, NDUFB9, NDUFC1, NDUFC2, NDUFS4, NDUFS5, NDUFV1, NDUFV2, NECAB3, NELFE, NENF, NEO1, NES, NET1, NEURL1B, NEURL2, NEXN, NFASC, NFATC4, NFE2L1, NFIA, NFIB, NFIC, NFIX, NFKBIL1, NFU1, NGF, NGFR, NIBAN1, NIBAN2, NID1, NID2, NIT2, NKAPL, NKD1, NKD2, NLGN2, NME2, NME3, NME4, NMRK2, NNMT, NOL3, NOTCH3, NPB, NPNT, NPR2, NPR3, NPY1R, NPY5R, NQO2, NR1D1, NR1H4, NR2F1, NR2F2, NR4A1, NREP, NRGN, NRIP2, NRP1, NRSN2, NRXN2, NRXN3, NSMCE1, NT5C, NT5C3B, NT5DC2, NTAQ1, NTF3, NTM, NTN4, NTRK2, NTRK3, NUCKS1, NUDC, NUDT4, NUMBL, NUPR1, NXPH3, OAF, OAT, OAZ2, OBSL1, ODAD3, OGN, OLFML1, OLFML3, OMD, OMG, OR51E1, OSBPL1A, OSMR, OSR1, P3H1, P3H3, P3H4, P4HA2, PACSIN2, PACSIN3, PALLD, PALM, PAM, PAMR1, PAPLN, PAPPA, PARD3, PARD3B, PARD6G, PARK7, PARM1, PARVA, PAWR, PBX1, PCBD1, PCBP3, PCBP4, PCDH18, PCDH7, PCDH9, PCDHB16, PCDHB7, PCOLCE, PCOLCE2, PCP4L1, PCSK7, PCYOX1, PDAP1, PDCD5, PDE1A, PDE1B, PDE3A, PDE4C, PDE5A, PDE8B, PDGFA, PDGFRA, PDGFRB, PDGFRL, PDHB, PDK2, PDK4, PDLIM1, PDLIM2, PDLIM3, PDLIM4, PDLIM5, PDLIM7, PDZRN3, PDZRN4, PEAK1, PEBP1, PEG10, PEG3, PELO, PENK, PFKM, PFN2, PGAM2, PGF, PGM3, PGR, PHACTR3, PHETA2, PHGDH, PHLDA1, PHLDA2, PHLDA3, PHLDB1, PHLDB2, PHLDB3, PHPT1, PHYH, PHYHD1, PHYHIP, PIGP, PINLYP, PIP5K1B, PKD2, PKDCC, PKIG, PKNOX2, PLA2G2A, PLA2G4A, PLA2G5, PLA2R1, PLAC9, PLAGL1, PLAT, PLAU, PLBD2, PLCB4, PLCE1, PLCL1, PLCXD3, PLD3, PLEKHA4, PLEKHA5, PLEKHG2, PLEKHG3, PLEKHH2, PLEKHH3, PLN, PLOD1, PLOD2, PLPP1, PLPP4, PLPPR2, PLSCR4, PLTP, PLXDC1, PLXNA1, PMEPA1, PMM1, PMP22, PNKD, PNMA2, PODN, PODNL1, PODXL2, POGLUT3, POLD2, POLR2F, POLR2I, POLR2L, POPDC2, PPDPF, PPFIA2, PPFIBP1, PPIB, PPIC, PPM1L, PPP1R12A, PPP1R12B, PPP1R12C, PPP1R14A, PPP1R1A, PPP1R1B, PPP1R3C, PPP2CB, PRDM16, PRDM6, PRDX1, PRDX2, PRDX5, PRDX6, PRELP, PRICKLE1, PRKAA2, PRKAR2B, PRKD1, PRKG1, PRKRA, PRLR, PROCR, PROS1, PRPH, PRR16, PRRT2, PRRX1, PRRX2, PRSS23, PRTFDC1, PSD3, PSMB1, PSMB5, PSMB6, PSMC3, PSMC5, PTDSS2, PTEN, PTGDS, PTGER1, PTGER3, PTGES, PTGES3L, PTGFRN, PTGIR, PTGIS, PTGR1, PTH1R, PTK2, PTK7, PTMS, PTN, PTOV1, PTP4A3, PTPN13, PTPN21, PTPRK, PTPRS, PTS, PXDN, PYCR1, PYGO1, QPRT, QSOX1, QTRT1, RAB11B, RAB13, RAB2A, RAB34, RAB3IL1, RAB40B, RAB6B, RAB7B, RABAC1, RAC1, RAD23A, RAMP1, RANBP1, RANBP3L, RAPGEF5, RARB, RARRES1, RARRES2, RASAL2, RASD1, RASD2, RASL11A, RASL11B, RASL12, RBFOX2, RBIS, RBM20, RBM24, RBM42, RBMS3, RBP1, RBPMS, RBPMS2, RCAN2, RCN1, RCN3, RCVRN, RDH5, REEP3, RELN, REM1, RERG, RERGL, REXO2, RGMA, RGS11, RGS16, RGS4, RGS5, RGS6, RGS7BP, RHBDF1, RHOB, RHOBTB1, RHOBTB3, RHOC, RIMS3, RING1, RIPOR3, RIPPLY2, RMND5B, RNASE4, RNASEH2C, RND3, RNF112, RNF150, RNF152, RNF180, RNF24, RNH1, ROCK2, ROMO1, ROR1, ROR2, RORB, RPL37A, RPL39L, RPP25, RPS27L, RRAD, RRAGA, RRAS, RRBP1, RSPO3, RSU1, RTF1, RTN2, RTN4RL2, RUFY2, RUNX1T1, RUVBL2, RWDD1, RWDD2A, RXFP1, RXRG, RYR2, S100A13, S100A3, S100A6, S1PR3, SAMD11, SAMD14, SAMD5, SAP18, SAT2, SAXO4, SBDS, SBSN, SBSPON, SCARA3, SCARA5, SCARF2, SCG2, SCG5, SCN3A, SCN4B, SCN7A, SCPEP1, SCRG1, SDC2, SEC24D, SEC31A, SEC62, SEC63, SELENBP1, SELENOM, SELENOS, SELENOW, SEMA5A, SEMA5B, SERP2, SERPINB6, SERPINE1, SERPINE2, SERPINF1, SERPING1, SERPINH1, SERPINI1, SETBP1, SETD7, SF3B6, SFRP1, SFRP2, SFRP4, SGCA, SGCB, SGCD, SGCE, SGIP1, SH3BGR, SH3D19, SH3PXD2A, SH3RF3, SHC3, SHISA3, SHISA4, SIGMAR1, SIL1, SIPA1L2, SIVA1, SKI, SKP1, SLC12A4, SLC12A8, SLC16A4, SLC16A8, SLC1A7, SLC22A17, SLC25A1, SLC25A3, SLC25A4, SLC2A10, SLC2A4, SLC35F1, SLC37A3, SLC38A11, SLC38A2, SLC39A13, SLC39A6, SLC45A1, SLC6A9, SLC7A2, SLCO1C1, SLCO3A1, SLIRP, SLIT2, SLIT3, SMAD5, SMARCD3, SMIM26, SMIM3, SMIM30, SMOC2, SMTN, SMYD4, SNAI2, SNCG, SNRPN, SNTA1, SNX21, SNX31, SNX33, SNX7, SNX9, SOBP, SOCS5, SOD1, SOD3, SORBS1, SORBS2, SORBS3, SORCS2, SORT1, SOX13, SOX15, SOX4, SOX5, SOX6, SPACA9, SPARC, SPARCL1, SPATS2L, SPECC1, SPEG, SPOCK1, SPON1, SPON2, SPRY1, SPSB1, SPTB, SPTBN1, SPTSSA, SQSTM1, SRP14, SRRM3, SSBP2, SSBP3, SSC5D, SSPN, SSTR2, ST3GAL4, ST6GAL2, ST6GALNAC6, STAC, STARD13, STEAP1, STEAP2, STEAP4, STK3, STMN2, STMN3, STON1, STOX1, STUM, STX2, SULF1, SULT1A1, SUMO2, SUSD2, SUSD5, SV2A, SVEP1, SVIL, SYDE1, SYNGR1, SYNM, SYNPO, SYNPO2, SYTL2, TACC1, TAGLN, TANC1, TAX1BP3, TBC1D1, TBC1D12, TBCA, TBX2, TBX3, TBXA2R, TCEA2, TCEA3, TCF21, TCF23, TCF4, TCIM, TCTN1, TDO2, TEAD1, TEAD2, TEAD3, TEKT3, TENT5A, TET1, TEX14, TFDP2, TFPI, TFPI2, TGFB1I1, TGFB3, THAP7, THBS1, THBS2, THBS3, THBS4, THRA, THSD7B, THY1, TIMM50, TIMP2, TIMP3, TIMP4, TINAGL1, TJP1, TLCD2, TLCD4, TLCD5, TLE1, TLN1, TMEM100, TMEM106C, TMEM108, TMEM115, TMEM119, TMEM120A, TMEM132E, TMEM141, TMEM147, TMEM14A, TMEM14C, TMEM165, TMEM176A, TMEM176B, TMEM18, TMEM200B, TMEM200C, TMEM204, TMEM205, TMEM237, TMEM256, TMEM38B, TMEM45A, TMEM51, TMEM54, TMEM59L, TMEM74B, TMEM9, TMEM98, TMOD1, TMTC3, TNC, TNFAIP6, TNFRSF11B, TNFRSF12A, TNFRSF21, TNFSF12, TNNC2, TNNT2, TNNT3, TNS1, TNS2, TNS3, TNXB, TOMM7, TP53I13, TP53INP2, TPBG, TPCN1, TPM1, TPM2, TPM4, TPPP3, TPST1, TRAPPC2L, TRIB2, TRIP10, TRIP6, TRMT112, TRPC4, TRPC6, TRPT1, TSC22D1, TSEN34, TSHZ2, TSKU, TSLP, TSPAN3, TSPAN4, TSPAN9, TTLL7, TUBA1A, TUBA1B, TUBB6, TUBG2, TULP3, TUSC1, TUSC3, TWIST1, TWIST2, TWSG1, TXN, UACA, UBA2, UBB, UBE2E1, UBE2E2, UBN2, UCHL1, UFSP2, UGCG, UGDH, UGP2, UNC5B, UNC5C, UQCC2, UQCC5, UQCRB, UQCRC1, UQCRH, UQCRHL, UQCRQ, UROD, USE1, USP2, USP53, UTP23, VASN, VCAM1, VCAN, VCL, VDAC2, VEGFB, VGLL3, VIM, VIPR1, VIPR2, VKORC1, VLDLR, VSTM4, WASL, WFDC1, WFDC2, WLS, WNT4, WNT6, WT1, WTIP, YAE1, YAP1, YBX3, YIF1A, YIPF3, YPEL4, YWHAQ, ZBTB16, ZBTB38, ZC2HC1A, ZCCHC24, ZCRB1, ZCWPW2, ZDHHC1, ZEB2, ZFHX3, ZFP37, ZFPM2, ZFTRAF1, ZFYVE21, ZNF322, ZNF358, ZNF428, ZNF503, ZNF519, ZNF532, ZNF580, ZNF703, ZNF704, ZNF83, ZNF90, ZSCAN18
